Source: Rummagene, which extracts columns of genes from supplementary tables. Genes are given as human symbols even where the study used another organism, and not in the table's order.

Genes (6): MUC1, CD34, CD164, PTPRC, CD44, MFAP2
Column: 40064_2013_Article_379.nxml--Marker
Caption: of tumor cells, these glycans are truncated or otherwise modified, and the core-1 structure (Galβ1-**3**)  Carrier molecules of the Thomsen-Friedenreich antigen (TF, CD176)CD34CD44CD45CD164CD227MAGP1

Paper: PMC3710573
